Paper: PMC8886329
Source: Rummagene, which extracts columns of genes from supplementary tables. Genes are given as human symbols even where the study used another organism, and not in the table's order.

Column: FEB4-12-582.nxml--Gene_name
Caption: this category for further analysis, obtaining a pooled list of 11 splicing‐related genes (Table **6**)  Differential dependency analysis results. The EOC cell lines used in the above comparison are as follows: 59M, A2780, BIN67, CAOV3, COV318, COV362, COV413A, COV434, COV504, COV644, EFO21, EFO27, ES2, HEYA8, JHOC5, JHOM1, JHOS2, JHOS4, KURAMOCHI, MCAS, OAW28, OCIC5X, ONCODG1, OV7, OV90, OVCAR5, OVCAR8, OVISE, OVK18, OVMANA, OVTOKO, PA1, PEA1, RMUGS, SCCOHT1, SKOV3, SNU8, SNU840, TO14, TOV112D, TOV21G, UWB1289DHX38/PRP16SF3A3LSM3HNRNPLTRA2ARBM6WBP4SRSF3DBR1SNRPD3
Genes (9): SF3A3, TRA2A, WBP4, LSM3, DBR1, SNRPD3, HNRNPL, RBM6, SRSF3
